Paper: PMC8748879 (part 1 of 2)
Gene lists read by software from the paper's tables and supplementary files (Rummagene). Names were converted to human gene symbols, whatever the organism studied; row order is not kept.

Column: 41467_2021_27722_MOESM3_ESM.xlsx-RHTurboID_MaxQuant-Unnamed_7
Caption: Supplemental data 1
Genes (1175): TFAP2C, TBX1, XPO5, DEPDC7, PKP1, HNRNPA0, CEP170, MAU2, WARS1, TGM3, RPL7A, PNN, CASZ1, RAB7A, FABP5, NAB1, SYF2, ORC3, HBS1L, ZFR, RBM25, STAMBPL1, BCORL1, SF3B1, AUNIP, YTHDF1, LAMB1, ARHGAP11A, CD2AP, GTF2F2, MPP1, HOXC9, THYN1, ZNF623, KAT7, DSG1, PPIG, ZNF318, FBXL19, CECR2, ARL15, UBAP2L, RBMX2, OGT, BRCC3, PARP2, YWHAQ, ZMYND11, ALKBH3, HIRIP3, PHF14, ZNF691, RBM18, PSPC1, MUCL1, NFIX, FHL1, PHF21A, SF3B3, XRCC5, DCAF13, NAT10, PLP2, INTS13, ECT2, SRP14, PIAS4, SF1, TEAD1, RPA1, NSD1, CLINT1, ATF3, S100A14, TOP1, PCMT1, VDAC3, SNRPA1, LCOR, FMR1, SNX9, NOP58, ALKBH5, UPF1, DOCK7, MRNIP, GPATCH8, ATF7, FEN1, TMX1, RFX7, DDX27, PDLIM7, TOX4, PDAP1, ZBED4, ZCCHC9, ATP2A2, LAMP1, CPSF6, VRK3, SKI, TIMM50, RPS19, CHD1, SPART, ASH2L, NOM1, EIF3D, MARCKS, POGZ, CCDC86, HJURP, BBX, USP42, NASP, LGALS7, SMARCAD1, KIF2C, ZNF362, KPNA4, BAIAP2, RPS6KA5, DSC1, RPS25, RPL18, SCAF11, PAXIP1, JUN, CCDC137, SF3A1, AURKB, GNL3L, ADNP, PARG, ISG20L2, SMARCC1, ZBTB8A, RBM5, RRP12, RBBP5, NKAP, HEATR1, PARP1, NOC3L, ZMAT2, CENPC, KDM8, DONSON, DDX55, RB1CC1, ZNF536, GPR50, MAX, SAV1, ZFC3H1, FOXM1, RNF169, NSD3, YY1, RPL19, ZC3H18, CCNA2, CDC73, EPS15L1, EBNA1BP2, HMMR, SIM1, KPNA1, USP7, TDRP, RADX, CEBPZ, RBM33, SUPT5H, DIDO1, ERH, MGA, PRPF31, HCFC1, BOD1L1, MLLT1, ASTE1, SOX11, DHX15, GPKOW, TTF1, NOSIP, URB1, SPTY2D1, KIAA1671, ZNF830, ZNF189, CTCF, ZNF35, UTP14A, DIMT1, CDC27, HDLBP, NFIA, WDR43, MSX1, SLTM, CFDP1, SYNCRIP, LRCH2, MAP4, CHTOP, XRN1, LASP1, TCOF1, NFATC1, FAM50A, DHX37, TPR, PRPF3, PHF23, TFCP2, RANGAP1, NPM3, BRD3, MPHOSPH10, DCLRE1A, HOXA10, CMTR1, IMP3, TOPBP1, HOMEZ, SEC63, TBCEL, STAU1, RNF113A, EHMT1, RREB1, FOXL2, HMGXB4, RBM28, UPF3B, SUPT16H, POLR2A, CHD4, EXOSC9, C1QBP, AP3D1, SYTL4, CREB5, MYSM1, CPSF3, BAZ2A, ZNF711, ZMYM4, MED26, USP3, ACIN1, ELOA, BPIFA1, MFAP1, MED1, MARCKSL1, SMARCAL1, MORC4, RSBN1, C1orf52, HMGA1, PHAX, LOXHD1, ZBTB40, CALML3, CDCA5, CLASRP, ZSCAN29, ABT1, KIF22, DNTTIP2, EXO1, LRCH3, ZBED5, BRD4, HTATSF1, COIL, RAD54L2, ELAVL1, NFATC2IP, ERICH1, CLSPN, DNMT1, LYZ, RBBP6, KRR1, PRR12, MYBBP1A, HNRNPK, NUCLEOLIN, DBF4B, ZNF644, ZC3H11A, TXN, TRIP12, TRIM25, AZGP1, EPHA1, KPRP, BOP1, TICRR, LIG3, CCDC59, BRD2, CBX8, PCNP, NUP153, VBP1, KIN, CHD1L, MYC, SNRNP200, CENPV, TCEA1, POLA1, RBM6, PUS1, TCF12, EYA4, RB1, MEPCE, LRWD1, YTHDC1, MKI67, LEF1, PRPF4, PRDM16, BLM, RPS8, NUDC, TTN, BAZ1B, IRS4, NID1, NR4A3, RBM34, CBX3, DNAJC21, RPL11, CBX4, GGH, KIFC1, FLI1, TRIP13, ANLN, SNW1, ZSCAN25, NFIC, PDCD4, NOP2, FGA, DCUN1D5, PIP, NKX3-1, RANBP1, DDX21, RBM22, EHMT2, WDR48, RPS6, DDX10, ANP32E, ZMYM3, PDS5A, DDX56, LRIF1, SON, HSP90AB1, BRD9, AFDN, VAPB, LIN9, ENO1, APTX, HMCES, TUBA1B, GATA3, TOP3A, ZBTB33, PNMA8A, TGIF2, SP2, L3MBTL2, TGM1, SUPT6H, ITCH, EN2, KDELR1, UHRF1, XPC, MTF2, KDM2A, DDX46, TDP2, SLX4IP, UBE2M, MAPRE1, SPAST, NOLC1, RIF1, SENP5, KMT2B, TASOR2, TRIM28, ARID3B, RBM20, FTSJ3, INTS12, TFAM, CDC7, SEC22B, CHD3, GABPA, ZNF592, INTS10, PPHLN1, ZSCAN22, CPA4, SH3D19, KDM5A, ZRANB2, SENP6, BCL9, SERPINB12, NOL7, PUF60, GATA6, VKORC1L1, EIF4B, EYA3, RBM15, SMARCD3, PRCC, INTS3, ZFP37, SRFBP1, RAD54L, ZKSCAN4, ARNT, PHF2, LMO7, XRCC1, USP1, SRPRA, APBB1, VRK1, CENPF, ZBTB7A, CPSF7, CWC27, RBM12B, ZNF451, PSMB6, PPP1R10, SEC61B, ZBTB41, ZNF280B, CCNT1, PMS1, DNAJC8, ZNF250, ZNF512B, URB2, PHF8, RPL5, MECP2, MPHOSPH8, A2ML1, NUMA1, POLD3, SAP30BP, ASCC3, MLH1, NFIL3, MRPS31, COL6A1, DHX30, GSDMA, RTF2, ZC3H15, MPO, CDYL, NUFIP2, NONO, ATAD2, CACUL1, TCEANC2, YTHDF2, KDM2B, FUS, GPATCH11, TENT4B, ZBTB18, RPL9, PAX3, ZXDC, CDK9, RPL22, NSD2, SNRPD2, NKX2-5, ELF2, MSL1, NUSAP1, CWC22, UTP11, GTF3C2, ZNF281, FOXD2, NR2C1, CDX2, ZBTB9, SCML2, BPIFB1, ZNHIT6, U2AF1, CDC40, KIF18B, LSM14B, RPS13, FKBP4, PSMA6, MNAT1, PALB2, PLK1, LENG8, SYNGR2, AP3S1, RNMT, WDR55, ZEB1, RAD51C, BAZ2B, ITGB3BP, SMCHD1, HDGF, DSN1, NFIB, PDLIM5, TAF6, NVL, RBM19, ZNF740, GNL3, SCAMP1, CTBP2, BRCA1, SMNDC1, EIF5, GATA2, CELF2, GZF1, PTBP1, CAT, NOL10, C1orf35, MED23, SAFB, FANCI, ARID4B, PAPOLG, SETD2, DDX52, TWF2, KIAA1958, EP400, CWF19L2, ZFP64, LEO1, SCNM1, ZFHX4, PIAS1, SPINDOC, CASP14, KHDC4, CDC20, MAP7D3, CHD2, CENPO, AHCTF1, ZNF384, CENPT, ZKSCAN1, FOXA1, PPP1R12A, SBNO1, REV3L, CHERP, PHF10, NFRKB, SLU7, TCF7L2, HAL, BPTF, RAD51AP1, DSC3, TUBB4A, SUDS3, NECAP2, MEN1, PCBP2, SART1, S100A9, ZSCAN30, ISL2, ERCC3, TRIR, CXXC1, RAVER1, FOSL1, GTF3C3, SFPQ, MORF4L1, VEZF1, ILF3, MIS18BP1, MPG, CREG1, SLC4A1AP, CCDC174, SART3, YARS1, PRPF6, HGSNAT, UBAP2, JPT1, CDK7, GTF3C5, ALX4, PRRC2C, BAZ1A, CHD7, SP5, PCM1, RPP38, CPNE3, HOXD8, SRBD1, IFI16, DLX1, RBM26, NIPBL, RHEB, UBN2, ABR, MBTD1, NCBP3, VAPA, CHEK1, ZSCAN20, MBD1, CKAP2, ZNF174, PC, HACD3, H1-10, LYAR, FOXK1, GTF2F1, GATAD1, ANKRD11, SCMH1, SKP2, TRMT10C, IRF2, YJU2, PPIL2, PRDM5, ZBTB4, DHX38, TFAP4, POU3F1, HOXA5, OCRL, PEG10, TOP2A, PCF11, ZNF121, DBF4, POLR3F, KMT2A, MAP7, PQBP1, TF, GPATCH1, CENPB, POLR1F, RAN, SHPRH, CCDC102A, PLEC, LSM14A, CDCA8, MTDH, KPNA3, PITX2, CKAP2L, SMARCA4, BMS1, CEP55, CCAR1, PRC1, E2F3, CBX6, GTF2A1, RPL38, PPP2R2A, RTF1, KIF23, ZNF609, PBRM1, TTF2, GTF2E1, SPAG7, IRF2BP2, SRPK2, RPL29, LIMA1, LRRC59, GTF2B, ZC3HAV1, PHC3, GEMIN4, YTHDC2, CBX2, POP1, TRAP1, MIF, S100A7, ALKBH2, TCF7L1, SGO2, KPNB1, BCLAF1, TERF1, ZNF638, NIFK, THOC2, SCRIB, WIZ, BARD1, ZBTB46, EME1, AURKA, CORO1C, PDX1, KLF10, WAPL, DDX31, RRP36, PPIL4, RECQL, C9orf78, HOXB9, CCDC43, PKN3, YEATS2, HELLS, WDHD1, AHDC1, GTPBP1, OPRM1, PGRMC1, HAT1, NSUN2, DEK, HOXB4, GATAD2A, SURF6, CREM, HOXB6, JMJD1C, IWS1, EDC3, RRP1B, XRN2, PDCD11, E2F6, RPS3A, SBSN, GTSE1, TSR1, PIAS2, ZYX, MDC1, RPS4X, MSH2, MIS18A, PRDX1, S100A8, GTPBP4, ZNF687, WDR36, HSPD1, RFXAP, YY2, ZNF516, PAX2, MSX2, GOLT1B, TCERG1, SSRP1, RSL1D1, RIOX2, RSBN1L, ACTMAP, QSER1, PRKRIP1, SRP68, TRMT1L, CUX1, HP1BP3, ODF2, MSH3, RMP64, ERCC6, SMR3B, BUD13, NOP14, L3MBTL3, WDR3, HMGB3, BTAF1, LHX4, SRRM1, SMARCA5, NBN, PHF6, CSTF2, LDB1, AQR, TOP2B, APOA1, ASH1L, SCAMP2, MYO6, RACGAP1, SAMD1, FOXK2, AFF4, ZBTB44, KHDRBS1, AATF, CCT3, TRIM33, SDE2, HDGFL2, MDN1, WDR76, DCD, LUZP1, CHAMP1, LBR, KIF20A, DHX8, LARP1B, EMD, MTA2, WASL, ZDBF2, ARHGAP19, HDX, SETX, SLX9, TET1, RAB5C, ZNF518B, KPNA2, WAC, SNCB, JADE1, BLMH, PRKDC, SOX21, RRP15, USP14, FKBP8, PKDREJ, CSE1L, ZNF777, WRN, AMOT, RMI1, RAD18, CISD2, FLYWCH1, PAK2, PRRC2B, RPL14, CLTC, WDR70, ANXA1, WEE1, ZNF629, MTBP, KLF12, DDX54, PIMREG, KIF18A, JUNB, ZCCHC12, DDX42, MYH9, GATAD2B, CTR9, DLX5, PCBP1, FXR1, KIF4A, ZC3H4, BCL11A, UBTF, THRAP3, CCDC106, XPO1, RBM41, CHMP4B, SLC25A11, PWP2, ZNF24, FNBP4, ZNF746, DLX6, RPRD2, IGBP1, KLK13, CALML5, SERPINA1, PRH1, ABCF2, RANBP2, HNRNPAB, ZCCHC17, IDH3A, MBD4, WDR25, HNRNPUL1, TCF20, SFMBT2, ATF2, DHX9, MORC2, BYSL, PINX1, MSL2, RBM14, UTP18, PPME1, SCAMP3, ZNF652, CMAS, RFC2, KNOP1, SIN3A, CHD9, CHD6, NOP56, CCT8, CYB5R3, PSIP1, FRG1, TMEM263, SNRPD3, U2SURP, ABCF1, EOMES, FOXJ3, CXXC4, SLC25A6, TTC9C, RFC3, C12orf43, MUS81, PHC2, ALYREF, TAGLN2, SLF2, KIAA1586, NOL6, CDK12, TMA16, HDGFL3, MORF4L2, PRPF18, PITX1, CWC25, REXO4, GTF2I, CC2D1A, C1orf174, ZMYM1, EXOSC10, MAP9, BAHCC1, RCC2, ZC3H6, HPF1, S100A6, TSHZ3, PRRX1, CIZ1, FUBP1, BEND3, AHNAK, ITGA3, SCGB2A1, LSG1, KHSRP, SPTBN1, HNRNPL, MCPH1, ESS2, ESCO2, HLTF, JUP, PES1, U2AF2, SRPK1, SLFN11, TFAP2D, RCL1, WBP11, CDC5L, ESF1, DLX2, SPEN, MRE11, PAXBP1, KLF3, SAFB2, CGGBP1, MRGBP, EIF5A, DHX57, PHF3, FSAF1, HLA-B, CDCA7L, HASPIN, HMGA2, NR2C2, PRRC2A, CNN3, GNL2, DDX17, LAS1L, TMPO, RPS14, RBM17, ZNF618, RRP7A, UTP25, CDKN2AIP, LENG1, CUL7, DDX41, TBL3, NPAT, DNAJC17, ARID3A, ESCO1, CCDC138, API5, ZNF217, HOXC4, MAZ, CWF19L1, RNF2, TRPS1, RAB10, GTF2E2, DHX40, ITGB1, CHD8, ZGPAT, NUDT21, ZNF148, ZNF280C, HCFC2, RAB14, TAF3, PRPF40A, DDX18, CREB1, PDS5B, VAMP5, JUND, SURF4, ATRX, TFIP11, DHX36, ZNF622, RAI1, ARG1, EDF1, PRDM2, USP36, KDM4C, HMGB2, KLF4, LYPLA2, DMAP1, MYBL2, ASXL2, SMARCA1, RECQL5, KDM4A, PAF1, CDC6, FBL, RPL4, ATF7IP, GPATCH4, BUD31, PTPN13, SEPTIN9, USP48, SHROOM2, GATA4, SRP54, TAF15, JRKL, XPA, DKC1, LSM4, PCCA, NOC2L, ZNF8, BRIP1, RRP1, FAM32A, HSPA6, ZSCAN21, CAV1, RUVBL1, MINK1, ZNF292, ATAD5, TUBA4A, MCM10, HOXD13, NCCRP1, AASDHPPT, PABPN1, CHAF1A, DDX24, APOB, CSTA, VDAC2, FIP1L1, RFC4, SH3GL1, GTF3C4, DENND6A, ELP4, RNF168, NPM1, UNCX, HIC2, INCENP, PRP4K, ASF1B, SLC25A3, TUBB6, RFC1, RLF, CDCA2, BUB3, UTP3, ZBTB10, PIGR, SUZ12

Column: 41467_2021_27722_MOESM3_ESM.xlsx-S9_6IP_MaxQuant-Unnamed_7
Caption: Supplemental data 1
Genes (573): NOP14, SEC61B, RPS19, DDX21, SRSF9, BAZ2A, PPP1CC, UTP14A, XRCC5, CASP14, HP1BP3, PNN, PHF6, PIGR, NOM1, MTREX, KARS1, SRP14, EMG1, SMCHD1, LARP7, H1-0, ATRX, TTF1, WDR3, POLR1F, NCCRP1, SP110, NUCLEOLIN, ZC3H18, NLE1, HNRNPK, KHDRBS1, CDC5L, FXR1, DCAF13, WDR36, EPHB6, RPS4X, NOL6, CTCF, SLC25A5, EIF6, RUVBL2, HIC2, NPM3, CCT8, CDC40, SRRM1, PPIL1, SNRPA, LCOR, UTP3, TUBB8, PABPN1, RPF2, TGM3, CHTOP, H1-10, RPS8, MUC5AC, RPL34, RCC2, RRP15, PWP2, RPS7, PAK1IP1, MORC4, EPPK1, TLN1, ZC3HAV1, BUD31, NUDT21, PFN1, ENO1, PRDX1, RPL26L1, PABPC4, RPL6, DDX23, HNRNPA0, MOV10, RACK1, SRSF7, BCLAF1, MAK16, ILF3, SYNCRIP, ZNF644, PRKDC, ZBED4, PHF3, RPL31, DHX30, DNAJA3, PRPF4, HEATR1, MND1, ZCCHC9, TBL2, C1orf35, RPS17, CCT6A, LMNA, RPL12, NHP2, SFPQ, HNRNPAB, IGF2BP3, WDR75, ZC3H15, LYAR, DHX36, PWP1, CCT4, ZNF317, SRPK1, PTPRC, RPL7, RPL13, RPS18, TET1, RPL30, AATF, PTBP1, SLC25A6, CCDC59, PINX1, DSC1, CDCA2, SAFB2, LYZ, ABCF2, NIFK, RSBN1, PRPF8, RPL11, TSR1, DDX52, SUV39H1, RBM19, PCBP1, FXR2, VDAC2, ILF2, SNRPE, TICRR, PARP2, UTP18, RPL35, UTP11, ZNF593, YWHAQ, MPHOSPH10, UTP6, CEBPZ, HNRNPH1, TARBP2, FBL, RPL22, RRS1, DDB1, CHERP, DSG1, UTP23, RPL23A, FIP1L1, RNF2, REXO4, RPS25, RBBP6, TCP1, RPLP1, SNRPD1, CCDC12, S100A8, TUBA1C, NOL7, RAI1, ZBTB11, NUSAP1, CCT3, USP7, PIP, BTF3, SART3, PSMD11, ARPC3, ZNF770, EEF2, DEK, GPATCH4, MEPCE, RBM34, MCM7, BOP1, VAMP5, STAU1, NCAM2, NOL11, INCENP, GNAI3, RPS14, IMP3, NOC4L, DDX39A, PUF60, AZGP1, RPL10A, C1QBP, RPS6, EBNA1BP2, H3C15, KPRP, RPL4, NKAP, RBM22, PPP2R1A, NUMA1, RTRAF, S100A7, FABP5, NOC2L, NOP2, H3C1, EEF1G, IGF2BP1, ZCCHC7, DNTTIP2, SNRPB2, PHIP, TASOR2, NSUN2, ADARB2, AQR, RPS13, DDX54, RSBN1L, MTA2, RRP1, BMS1, FEN1, VARS1, SCGB2A1, SNRPD2, DHX9, DDX41, ZNF668, RBMX2, PFKP, HSP90AB1, ARG1, NVL, RPL18A, PCNA, DNAJC21, DDX56, PARP1, NOP53, RPS3A, NCBP3, SUZ12, RBM15, NCOA5, WDR55, RRBP1, EPRS1, EIF4B, BRD7, NOP16, NSD2, TUFM, EIF2AK2, PSIP1, PDCD11, YWHAZ, CDYL2, SMARCA5, RPS21, SRPK2, RAB14, YTHDC1, EIF3L, RPL36, CORO1A, DNMT1, TOP1, NOC3L, MAP4, RSL1D1, SNU13, NOP58, KIF22, RRP12, SRSF1, RPS12, RPL27, RBM25, DMBT1, PCBP2, UHRF1, ALDH18A1, RPL36AL, RBM28, NOLC1, AP2M1, C1orf174, PRPF19, UPF1, SNW1, LBR, CDCA8, ZNF384, COIL, TUBA1B, ACIN1, RBM14, GNL3, FSAF1, DDX31, TOP2B, RPS5, LARP1, WDR43, PRR4, ASNS, DDX1, FAU, IFI16, C19orf53, RPL37A, ZSCAN21, SPOUT1, RPS15, SNIP1, PA2G4, APOBEC3C, DDX18, NIP7, ZNF616, YBX1, KMT2A, CCDC86, PAICS, IGL, EIF3F, WDR74, U2AF1, MPG, H1-5, SBSN, CWC25, RPL21, WDR12, RPLP2, RAB7A, IMP4, PPIG, KRR1, PRRC2A, FBLL1, ELAVL1, HNRNPA3, MACROH2A1, STRAP, ACTN2, DCD, CPSF7, RPL29, ALYREF, PLRG1, HNRNPH2, DDX6, EIF2S1, THOC6, RPS28, U2AF2, GTPBP4, MYH9, NGDN, RPL35A, YWHAG, RPL15, RPL18, NONO, EIF3I, RBBP4, RRP8, JUP, RBM15B, CMAS, FRG1, H1-2, TBL3, RPL14, ZCCHC17, RPL8, ZFR, XRCC6, BANF1, SUPT16H, SON, RBMX, CLIC4, NMNAT1, PES1, AHCTF1, HNRNPDL, TSLIG3A, CHD4, XRN2, RPN1, CLTC, RPS16, THRAP3, GNL2, PNO1, DHX8, SNRPD3, GZF1, SART1, ISG20L2, FKBP4, RPL5, DDX17, DDX27, RBM12B, ERH, ZNF326, CWC22, GRSF1, RRP1B, BAZ1B, EIF3D, SLTM, DIMT1, NXF1, POP1, PRPF40A, RPS23, H3-7, RPL9, RALY, PABPC1, RPS20, PUM3, BRD4, FTSJ3, RFC1, HMGB2, SRSF10, BAHD1, UTP15, TAF15, LIMA1, NOP56, SSRP1, RPS29, LUC7L2, DARS1, TENT4B, KRT6B, SAFB, RPL28, AURKB, CAD, DDX24, USP10, RAN, PRPF3, MYBBP1A, RPL10, SNRPF, PEG10, CBX8, DHX15, SPTY2D1, HNRNPC, ABCF1, NAT10, RCL1, FLYWCH1, ZNF800, ECM1, SLU7, NPM1, HSPA6, RTCB, CBX4, CCDC137, RPL19, MKI67, FUS, DDX46, SURF6, PPAN, AHCY, CENPC, TARS1, RPS2, SF3B3, FMR1, PRRC2C, G3BP2, RPL23, ZNF280C, ZMYND11, GNL3L, HNRNPL, CBX3, ABCD3, LTF, SF3A2, RBMXL1, RUVBL1, MFAP1, ZC3H11A, THOC2, RPF1, RRP7A, RPS9, AHDC1, BUB3, USP36, DHX37, EIF5B, KNOP1, SERBP1, NKAPD1, SNRPC, RPA1, RPS24, KRT18, BRD9, KIF23, CALML5, SNRNP200, SNRPA1, PSMC3, PGAM5, ESCO2, NCBP1, PKP1, RPL32, AKAP17A, RPL38, RPL7L1, KPNB1, SND1, RARS1, PRP4K, CDK12, U2SURP, TOP2A, RRP9, RPS11, TCOF1, SAP18, BBX, NOP10, CENPV, SF3B6, MYO1C, NOL10, RPS3, DDX10, PREP, CDYL, MCM5, RPP38, ESF1, UTP4, DKC1

Column: 41467_2021_27722_MOESM3_ESM.xlsx-Significant_Prots_GO-RNase_H-TurboID_S9_6_IP_and_Hybrid_IP_significant_proteins
Caption: Supplemental data 1
Genes (423): NFATC2IP, BUD31, NAT10, FOXJ3, SCMH1, YY2, L3MBTL2, ALYREF, RBM20, MTF2, CCNA2, GTF3C4, GNL2, EME1, GATA4, ZFP37, FLI1, DIMT1, RFC2, GATAD1, CNN3, NFIX, ORC4, MAZ, DEPDC1, PRRX1, CDX2, AURKB, ANKRD11, MSX1, ESCO1, EYA4, HMGB3, GATA3, RPL24, KLF12, NFIB, C1orf174, CREM, SCML2, ZBTB8A, PAX2, PIAS4, STAU2, ASH1L, TBX1, FOXL2, HOXA5, MSX2, IWS1, BMS1, RFC1, C12orf43, MRGBP, AHCTF1, PARG, CMAS, XPC, BRD2, KDM2B, RPS3A, ZNF292, KDM4B, GTF2F2, SLF2, PRC1, ZNF148, PPP1R26, SUPT16H, ZBTB33, TOP3A, ZNF189, EBF3, ZSCAN25, DDX50, RBM14, RACGAP1, ILF3, ZNF250, DHX36, PHF10, BARD1, PAX3, MROH8, HMGXB4, SHPRH, ANP32E, NVL, FSAF1, PDS5A, PIAS1, PPP1CC, NKX2-2, NKX2-5, TICRR, SLC25A6, ORC3, ZMYND11, PHF23, AURKA, ZNF35, UBTF, MCM10, HOXB6, DDX52, UIMC1, SP2, POP1, DLX6, FAM50A, HOXB8, SBNO1, RFXAP, CENPU, CC2D1A, TMPO, THYN1, KDM2A, ORC2, GATA2, HMGB2, PRDM5, CBX3, ZNF48, DDX5, NOP56, LIG3, USP36, PHC2, BBX, ARHGAP8, LIN9, PIMREG, EN2, ZBTB9, LEF1, CHEK1, PHF8, NOL10, TOP2B, CECR2, ZNF3, SRPK2, TOP2A, ITGB3BP, HOXA3, UTP11, EBNA1BP2, PARP1, CHD6, ARL15, CENPB, ZNF280C, ZNF121, USP48, ERCC6, CREB5, BAZ1A, MSANTD3, HOXD8, TGIF2, JUND, HOXB9, FRA10AC1, RBPJ, ZBTB7A, RBM28, NR2C1, HMCES, TAF3, NR2C2, E2F3, FOXD2, SRBD1, PINX1, UBN2, TFAP4, JRKL, TFCP2, CCDC106, ATRX, LHX4, BRCA1, OTX2, ZNF746, KPNA6, PRDM16, CHLSN, MYBBP1A, POGZ, USP1, ARNT, SELENOH, SMARCA1, RPP38, EXO1, PDLIM7, ZNF768, PHF2, ZNF512B, DDX18, ZBED5, HMGB1, POLR1F, PIAS2, ZNF280D, KIAA1958, CBX4, JPT1, ZNF644, CDC6, ZFHX4, HPF1, RXRA, CHD2, ISG20L2, GTF2E2, CENPF, REV3L, ZEB2, CHD7, DEK, ARID3B, CDCA7L, MPG, NOP2, YTHDF1, TRMT10C, ZNF451, ERICH1, AUNIP, TRIR, FAM204A, CDCA5, NOP14, POU3F1, TUBA4A, STEEP1, ZKSCAN4, BAZ1B, MBD4, KIF23, SMARCAL1, KIF18B, TRMT1L, NKAP, GPATCH4, FLYWCH1, BRD9, SEC63, CFDP1, ORC5, CDC40, RNF168, SIX4, NSD3, GATA6, RITA1, CWF19L1, LRIF1, PSIP1, ZNF691, NKX2-4, CENPP, U2SURP, GTF3C2, DACH1, LCOR, NPM1, RAD54B, SETX, SIX1, ELF2, DDX21, ICE2, ZNF629, ZBED4, KIF18A, TRIP12, TDRP, NFIC, LENG1, BAZ2B, DDX31, NSD1, MBD1, DVL2, NFIL3, CDC73, RRP15, NKX3-1, ATAD5, RFC4, MKI67, GTPBP4, SRPK1, ZNF362, RMI1, ASTE1, HP1BP3, DLX1, KAT7, PDX1, MLH1, ZBTB41, ODF2, MVB12A, CCDC137, MEN1, PDCD11, RPL7A, RBBP5, PHF6, JADE3, GTF3C1, ZSCAN29, LSM14B, WDR25, GLYR1, ISL2, RBBP7, CDYL, HOXD13, CHAMP1, VRK1, HOMEZ, KIFC1, TMA16, RBM39, MYC, HOXC9, U2AF1, NOP58, MIDEAS, UTP18, MELK, CGGBP1, ALX1, HMGA1, ORC1, CWC25, ELP1, LDB1, ZFX, GATAD2A, RFX5, H1-10, ALKBH2, KPNA3, HOXA10, DDX55, YAP1, ECT2, UHRF1, MSH6, SGO2, WIZ, SMARCAD1, CENPO, ZNF740, OPRM1, REXO4, TIGD2, DCAF13, KLF3, ERCC3, JUN, CENPC, SF1, ARL6IP4, ZNF24, ZBTB10, KLF10, KIF22, ZFP64, MDC1, MUS81, SMNDC1, RNF169, DLX5, RP9, KMT2A, KPNA1, TCEANC2, SAV1, TDP2, GTF2I, TOP1, SCRIB, NSD2, MAP7, ZNF281, DDX41, BLM, HOXC4, TENT4B, TCF12, CHD1, XRCC1, EGR1, HOXA9, ZNF384, FOXA1, ATF7, FOXK2, HEY1, KNOP1, CDCA8, EHMT2, TPX2, RPL5, MYSM1, ZNF217, HMGA2, CWC22, ADNP, VEZF1, MNX1, ZNF652, ALX4, ZNF518B, TFAP2A, CCDC102A

Column: 41467_2021_27722_MOESM3_ESM.xlsx-Significant_Prots_GO-Unnamed_2
Caption: Supplemental data 1
Genes (440): SRSF2, PHGDH, NAT10, PGK1, MEPCE, RPS23, SNRPF, SRP14, KIF23, EEF1A1, DDX39A, CCT4, UTP4, MPHOSPH10, POP1, HSPA1A, WDR43, UTP11, C1orf35, EFTUD2, WDR46, SRSF7, PRPS1, TCP1, SNRPD1, HNRNPUL1, CEBPZ, SNW1, NOLC1, UTP6, STRBP, NOP16, CCT3, RPL5, ASNS, PPAN-P2RY11, SNRPD3, WDR75, RRP8, HNRNPL, DDX17, HNRNPF, H4C8, NOL10, CCT2, RBBP6, RPLP2, NOL6, RPL6, TCOF1, KARS1, RPS29, HNRNPA3, EIF2S1, RPS3A, SPOUT1, HNRNPDL, RPL37A, PES1, RBM25, NIFK, RRP1, AP2M1, RPS7, NCAM2, SFPQ, TUBB, NPM1, KNOP1, AHCTF1, CCDC137, SYNCRIP, MACROH2A1, RPS21, REXO4, RRP15, PABPC4, HNRNPA1, TPI1, DHX9, LLPH, SON, RPL14, RPL28, RRP9, GNL3, GTPBP4, RPS25, SRSF9, TPX2, RPL27, DHX15, DDX6, RPS16, UHRF1, PABPC1, PA2G4, BOP1, STRAP, NCBP1, RPL18A, DDX3X, TTF1, MTA2, PHIP, SRSF11, NOP2, PDCD11, DDX46, RPL26L1, RPL3, GPATCH4, YBX1, PPP1CC, RPL35, H1-4, RPSA, RPS17, U2AF2, RRP12, HSPA8, ABCF1, CDYL2, CDC5L, MND1, CFL1, PLRG1, KRT18, RPS11, MYBBP1A, UTP23, NPM3, ERH, GNAI3, RPL12, NOL11, RTCB, RRS1, RRP7A, GNL2, TOP1, RPL10, PRPF8, DDX1, RPL35A, UTP15, RPL34, ALYREF, H3-7, STAU2, ISG20L2, UPF1, RPS20, DKC1, RPS14, NUMA1, DDX50, PRP4K, RPS9, GNL3L, ELAVL1, LYAR, LUC7L2, YWHAG, ZNF512, TRA2A, RRP1B, SNRPN, RTRAF, SAFB, RCL1, EIF2S3, YBX3, PINX1, PUF60, RPLP1, TBL3, RPS4X, SLC25A5, EBNA1BP2, PPP1CB, MSN, ZNF280C, HNRNPD, RACK1, NOP58, ADARB1, IGF2BP3, DCAF13, RPS28, CCDC59, NSD2, RPL13, TUBA1B, NVL, RPL9, RBM39, RPS3, HNRNPUL2, RPL31, NLE1, RPL32, SAFB2, DDX54, RPS27, ZC3HAV1, RPL23A, SRSF3, NOP10, U2SURP, RPS10, SF3B2, FBL, RBMX, SNRPE, MKI67, ACIN1, SNRNP70, EIF3D, RPL24, RPF1, RBM4, SF3B6, SNRPA1, PRKDC, DDX21, SNRNP200, SSRP1, RPL15, H1-0, NUCKS1, HNRNPC, WDR3, PWP2, RBM34, ILF2, HSPA5, DDX47, RPS26, HNRNPA2B1, EIF3I, RPL13A, PWP1, CTCF, MRTO4, SART1, DNTTIP2, PGAM5, FUS, WDR36, XRN2, IGF2BP1, ILF3, SNRNP40, YTHDC1, TOP2A, LARP7, PFN1, XAB2, RSL24D1, PRPF4, DARS1, RCC2, RPL10A, PSMC3, RAB7A, MTREX, RPL17, RPL23, RPL8, DDX31, PKM, RPS18, CHD4, ZNF326, FTSJ3, SRPK1, DHX30, SART3, PRPF19, SERBP1, ZC3H11A, BAZ2A, FXR1, DDX27, PARP1, SNU13, DHX36, HP1BP3, CLIC4, PAK1IP1, U2AF1, LMNA, RPL38, SRP72, RBM8A, RPL26, UTP18, BMS1, DEK, ZFR, BRIX1, EIF2AK2, RPS8, BUB3, RPL7L1, HNRNPH3, USP10, H3-3B, CBX8, GRSF1, CCT6A, EIF3F, FCF1, HNRNPH1, RPS15, SURF6, RBMXL1, NOC3L, RPS12, THRAP3, SNRPD2, MYO1C, RPL21, TSR1, HNRNPR, NOP53, RPL11, SUPT16H, ZNF668, RPL36AL, WDR74, CDC40, NHP2, RPL29, EIF5A, AKAP17A, DDX23, HNRNPA0, EIF4A3, HNRNPK, STAU1, WDR12, RAP1A, PCBP2, FRG1, TARDBP, PCBP1, HSP90AB1, RPL22, HNRNPU, NUCLEOLIN, SRSF10, ZNF800, DDX24, UTP14A, RPL30, USP36, TUBB4B, RPL27A, BAZ1B, EIF6, PUM3, HDAC2, SNRPG, PRPF3, H1-5, NKAP, HEATR1, RPS5, RBM28, EIF4A1, RPS13, MOV10, H2AC12, DDX56, SRPK2, SMARCA5, GAR1, RPS19, RPLP0, PLEC, RIOX1, RPL7, MAK16, RBM12B, RPL7A, HNRNPM, EEF1G, PPIA, RBM14, ACTB, NONO, NSA2, RPS24, H1-10, TRA2B, PPIG, FAU, H1-2, KRR1, RALY, C11orf98, KRI1, EEF2, RPL36A, SP110, DDX18, PTBP1, RBM15, GNB2, NOP56, LBR, IMP3, SRRM2, RPL4, CBX3, NKRF, RPL19, SRRM1, RPS2, NIP7, CHLSN, APOBEC3B, SRSF5, LUC7L3, RPF2, RPS6, DDX52, CCDC86, DYNLL1, RPL36, NOL7, HNRNPH2, HNRNPAB, SRSF1, DDX5, RSL1D1, CENPV, RPL18
